Paper: PMC10772848
Gene lists read by software from the paper's tables and supplementary files (Rummagene). Names were converted to human gene symbols, whatever the organism studied; row order is not kept.

Column: CTS-17-e13694-s006.xlsx-Munka1-Table_S2_Relative_expression_level_OPN_variants_integrin_receptors_and_CD44_Data_are_presented_as_mean_2_-_Ct_of_three_independent_experiments
Caption: between the relative gene expression data (log2) are presented in Figure 5 and Table **S2**  Table S2  Click here for additional data file
Genes (12): CD44, ITGA6, IL23R, ITGB1, ITGAV, OPN5, ITGB3, ITGA9, ITGA5, OPN4, ITGA3, ITGA2
